Source: Rummagene, which extracts columns of genes from supplementary tables. Genes are given as human symbols even where the study used another organism, and not in the table's order.

Genes (1262): CX3CR1, MYO1B, KLRD1, ARPC2, RNASEK, HBA1, NCF2, RPLP0, MAP1A, IKZF2, PYHIN1, CA1, ZFAND5, C1orf21, CD79B, TTYH3, IFITM1, STX7, FRMD3, RPS29, DSE, FGF18, MELK, CENPA, STPG2, MSANTD1, FNDC5, GNG7, LRRD1, SGCD, GADD45G, CD200, ZFP36, SDC2, MERTK, SMIM5, MTSS1, LYAR, CST7, CD79A, PDGFD, NAP1L1, KCNMA1, CD70, HSP90B1, STXBP2, ARID5B, PHACTR1, NEXN, PF4, HLA-C, TXNIP, MPP1, MT-ATP6, TTN, CDCA3, FCGRT, S100A10, SLC25A37, INSL6, CDA, NPIPB6, CAMK2D, CD19, FOSB, HDC, RBPJ, SYN3, FGFBP2, PLSCR1, AKR1C3, CD28, C8G, DRD4, CRIP1, S100A6, TMEM170B, IL7R, CSNK2A3, WWC2, PPP2R2B, SLC22A15, CATSPERQ, LRMDA, HMGN2, LDHB, IFIT1B, MZB1, PLCB1, ZC3H12B, DNMBP, FILIP1L, LCP1, RASAL2, C9orf72, MGAT4C, GNB4, SLC4A10, HMGA1, DIAPH3, CENPE, PAX2, CAPG, EVL, SLC31A2, CLIC2, ZNF106, RGS13, WDFY3, CD38, LRP1B, IDO1, POLQ, DOCK3, AP1S2, DACH1, GNLY, AP1S3, FGR, CTBP2, CCR2, WIPF3, TYMS, PLEKHO1, SLC9C1, TCF4, FXYD2, TMEM176B, RETN, ZNF703, SCN3A, ADGRE2, HLA-DQB1, SMCO4, CEP55, SAMHD1, NIBAN1, SYTL3, CD86, COL24A1, PSTPIP2, GPBAR1, NOVA1, HAVCR2, SDK1, P2RX5, DPYSL2, BLVRB, DENND1A, CDC42BPA, CPM, RSPO2, ZNF683, CEP78, LGALS1, GADD45B, TNFRSF17, CLEC4E, LY96, TNFRSF4, STMN1, IL2RB, FMN1, ME1, ZDHHC19, DDIT4, SIRPB1, HOPX, ATF5, ABCC3, NCAM2, SEMA3A, CD83, ABCA9, IL22RA1, JSRP1, IGF2BP2, TBX21, BMP6, SORCS3, NID1, DNASE1L3, MME, FCRL1, SLC25A39, GCM1, MAP3K20, PPP1R14B, JADE3, TRPS1, UBASH3B, PPP1R17, RBM47, ASGR2, IL32, PRKCA, AQP10, MS4A4E, PILRA, SOCS3, SPTLC2, CNTNAP2, LSP1, HSPA5, MBOAT7, PRKAR2B, KLF6, PPBP, KLHL4, CLSPN, AUTS2, ASAH1, ADGRE1, ACSL1, PTPRC, SMPD3, DTL, SYT16, FTH1, RTN3, SEC11C, SLC2A9, ANK2, CARD16, EEF2, MCTP1, IL6R, CCSER1, MAL, P2RX1, PPP1R14A, FCN1, ZNF438, ATP6V1A, CREB5, SMIM22, PTPRE, MND1, SAMSN1, LRRFIP1, KHDRBS2, TMEM74B, FCRL2, CDKN3, NPM1, FKBP11, PLXNB2, DUSP4, CRISPLD2, CTSS, ZSWIM6, ID3, JCHAIN, FCRL5, LRRK2, MAML3, ZEB2, DUT, LIMK2, KLRG1, NME1, TBC1D8, MT-ND6, TXN, KLRF1, F2R, ILDR2, SGMS2, SYK, CLNK, KCNK7, IL17RA, GMNN, KIR3DL2, ATF3, FCER1A, TAFA2, TBXAS1, RASGRP3, FN1, OSCAR, RFX4, PCSK1N, TROAP, FKBP1A, MBNL1, MYBL2, EPSTI1, LGR4, LILRB3, MN1, CLDN4, HIP1, ID2, LEF1, NUMB, PPARG, TSPO, CLIC3, SIPA1L3, GUCY2C, IRAK3, THEMIS, AIM2, MS4A4A, LYST, LYN, ST8SIA1, SPX, MEIS1, PDGFA, BFSP2, SERPINA1, PRR16, TIMD4, CD8B, SIPA1L1, SHROOM3, HPGDS, CLEC7A, TPX2, PZP, BCL11A, TUBB4B, GAPDH, CD300LF, PADI4, MICAL2, PRSS57, RILPL2, ATP11A, SERINC5, BUB1B, ANXA2, MEIKIN, MARCO, TNFAIP3, SYTL2, AHNAK, SMC4, GLI3, MYL6, IRS2, POU2F2, GLDC, TCL1A, AGBL4, BASP1, RBP7, CD3E, MRLN, IFNGR2, RNASE1, ERICH5, TSC22D3, WDFY4, RANBP17, DENND5B, CCR9, NCR1, TALDO1, ADGRG1, LYPD6B, TCL1B, LILRA1, ST6GALNAC3, FCRLA, ADAM28, CARMIL1, DST, STRBP, FRMD4B, CAMK4, DAPK1, TBL1X, HEY2, S100A11, ITGB1, CLMN, HES4, DUSP2, CADM1, CYP1B1, PLAAT2, DYSF, PLEK, RAMP1, INSR, NRIP1, CMC1, SNX22, CALHM1, SBF2, DNAJB1, KCNQ5, CD69, GMPR, PARD3B, RASSF6, BACE2, IRF4, RUNX2, CACNA2D3, SH3RF1, FOS, THRB, ADAM19, SETBP1, CTTN, LILRA4, MAPKAPK3, PARM1, KIRREL3, SLC38A11, TTC38, SKA1, TNFRSF1B, CCL5, CISH, ITGA2B, MAGI2, PSAP, UTS2, NCR3, DNM3, CCR6, BLK, PACRG, ICAM1, HPGD, FAAH2, RIN2, CMSS1, CD163, TKTL1, TNIP3, AK5, CLIP2, YES1, LILRB1, TGFBI, LY86, FOXD1, EDA, PTAFR, CMTM8, ALDH2, MCM7, FCRL6, NUF2, MAML2, LGALS9, PLD4, IL12RB2, PACSIN1, MAP2, CLIC1, SCN1B, CENPP, LILRB4, CACNA1B, DUOXA1, E2F5, NYAP2, MT1E, SPRED1, MAP3K7CL, CCDC88A, VSIR, C12orf75, FCGR3A, PTMS, MED13L, RAC1, ANKS1B, BCL6, PRSS23, KLK1, HSPA8, EMP3, BIRC5, SIRPA, UBE2J1, BATF3, TRIB1, FOXP3, SERPINB2, CORO2B, CLDN11, PKM, DERL3, IGSF6, LACTB, WWOX, ESCO2, LCN8, PGRMC1, CD55, BTNL9, CES1, LDHA, CDHR4, GIMAP7, RCOR1, CKAP4, SESTD1, ZP3, RBMS3, RBBP8, SLC14A1, CKB, GGA2, COL19A1, CA12, HCST, CTSD, SH2D2A, CERS6, RANBP1, PCLAF, GCA, CD72, TNFRSF18, BCL2A1, UBE2R2, SLC44A1, EPHB6, CPNE8, CDCA5, FLT3, NTNG1, SCLT1, CRTAM, CHN1, ASCL2, MYO1F, BTG1, PROC, CCNA2, EOMES, CXCR6, C12orf57, ZNF804A, TM4SF19, GRIK4, HBD, GZMM, EPS8, FCAR, ACSM3, SECTM1, GALNT14, ERICH3, ADIRF, FNDC3B, KLRC2, KEL, CPVL, AREG, NCOR2, HES7, GNAQ, PTPRM, RUBCNL, CD68, DAPP1, TFPI2, FGD1, LAIR2, RAB27B, SUGCT, NIBAN3, ETV6, BOK, CCR1, KLF10, IFIT2, NEDD4L, LMNA, CEBPD, SAMD12, EVI2A, MATK, RNLS, QKI, ADAMTS17, SAXO2, IFIT3, NCALD, KIF2C, PPA1, OXCT2, STAT1, PIF1, CLU, SGK1, LST1, SLC2A5, MKI67, ACTG1, ZMIZ1, MYOM2, EPHB1, HBB, VSTM2B, UGCG, APP, MYL9, GZMH, SMC2, ARHGAP26, PELI1, DSC2, MEF2A, CHL1, OSBPL10, ADTRP, PIP5K1B, GRK3, MX1, HSPD1, C1orf162, AURKA, CST3, CD8A, CEP112, ATP8B4, BIRC3, FPR1, NAPSA, TYROBP, PTGDR, BID, BIK, MYC, ITSN1, ARMH1, IL18RAP, PTK2, CSTA, CD3G, PRDX1, IFI27, ARL4C, PKIG, JARID2, SLC13A4, MAFB, STIL, LDLRAD4, ANPEP, PAG1, ZYX, NFIA, MT-ND1, NFKBIZ, TBC1D9, HMMR, TENT5C, S1PR5, LIMS1, CUX2, JAK2, RAB32, FNIP2, KCNH8, KAZN, CNRIP1, CD160, HLA-DRB5, MCM10, RNASE6, PLXNA4, SPTSSB, PPIB, CA2, IFI6, ADA2, CCL4L2, C19orf33, RALGPS2, TMEM156, KCNJ10, GPR155, FRY, CALM1, CD93, SHCBP1, CCDC50, BAZ2B, ANXA1, BACH2, LILRA6, S100P, TSC22D1, BRI3, STK3, GZMA, BUB1, COCH, HSP90AB1, CFP, RP1L1, DISC1, PAX5, SYCP2L, PTGIR, PRELID1, SPI1, DNAH8, RPS4Y1, PTPRCAP, CRTAP, MYBL1, GNS, CCR7, KIR2DL1, YWHAH, KLRC1, UBE2E2, DMD, DUSP1, NELL2, CNFN, NUP214, KIFC1, FBXO43, CD4, PASK, JUN, SPON2, SH3PXD2B, TLL2, EAF2, ARHGAP42, ATP2B1, SWAP70, BRIP1, RHOB, RNF157, HMGB3, GRN, NOTCH2, PPM1F, A2M, DLEU7, KANK1, RPL23, DRD3, SELENOP, RCAN3, IFI44L, PRICKLE1, SUB1, PKHD1L1, GNGT1, TIMP2, TUBA1B, TRPM1, GINS2, LRP1, FAM20A, MCL1, XCL1, DSCAML1, CCR10, RETREG1, PPM1E, HLA-DMB, JAML, PDE7B, TOX2, TPRG1, RGS2, RORB, CD40, SIGLEC10, STAT4, F5, LRRC73, THBS1, E2F7, FLVCR2, CTSG, SNX9, KIF15, AIF1, CXCR3, TEX9, NAALADL2, HERPUD1, SULT1A1, CCL3, KIR2DL3, CCNB1, CREG1, CTSB, RASSF2, AOAH, CD24, KLF2, KLRC4, TOX, AXL, C5AR1, CPPED1, BCAS1, MOB3B, CXXC5, RASSF4, RNF24, PRAG1, MYOF, CAV1, MAP3K1, PHACTR2, ITGAX, MXD1, NPC2, EPB41L4A, ISG20, MEIS2, STX11, NCAPG2, INPP4B, ARHGAP6, ALOX5, CYSLTR1, CHODL, FCER1G, LINGO2, IL26, EPB41L2, JUND, FCRL3, HOXA7, SMC6, AFF3, BICC1, DGKG, SCIMP, LRRIQ1, MS4A6A, HLA-DQA2, ORC6, CPNE5, ANXA5, CD74, CTSH, ARPC3, ZFHX3, CD96, FUT7, TNFSF13B, MEGF9, ANKRD7, GPRC5D, KIF26B, LRRN2, GADD45A, TRAT1, RAD51AP1, COLQ, FKBP5, PECAM1, MT-ND5, GALNTL6, KLF4, MB21D2, C8orf89, GAPT, CFD, CD302, TP63, PBK, GPC4, POU2AF1, RGS7, OSBP2, ARHGAP24, ANO6, ARMC7, TYMP, ANKRD9, IL2RA, SNCA, RPL22L1, C1QA, TLE5, GEN1, FGD2, SSR4, NPR3, OLR1, CDO1, CD1C, PDE3A, LGALS2, CORO1C, CLC, RUFY1, EGR1, SPIB, ZC4H2, CXCL13, IFITM2, POU4F1, CFAP73, GPR183, RFX2, ESR1, DEPDC1B, HRH2, TUBB, TREM1, TIAM1, LIMCH1, COL6A2, TOP2A, CALR, ITGB2, IMMP2L, FYB1, ABCA6, PPM1L, ZNRF3, RORA, CD3D, NAAA, DLGAP1, YBX3, PKIB, C19orf84, FCGR2A, EFHD2, OAZ1, PLAC8, ESAM, SH2B3, PPP1R9A, PAM, EHD2, FFAR1, CDC6, SPECC1, JAM3, ETS2, DPH6, DAB2, ID1, CLVS1, ANK3, MS4A1, NRGN, CTNND1, TGFBR3, GBP1, IER3, NLGN4X, LRRC4C, RBFOX3, KCTD12, SH2D1B, FANK1, RASGRF2, ACVR2A, CTSL, APOO, RASGEF1B, CHST2, SLC6A13, IL7, PDE4D, S100B, SLC2A3, QPCT, EXT1, TSHZ2, SAMD4A, SCD5, PRKCE, UBE2D1, PTPRG, CATSPER1, TMEM163, CSF1R, VAMP5, FOLR3, HACD1, S100A4, PELI2, MT2A, KLRB1, WDFY2, LILRB2, KIR3DL1, PGD, CD22, PNOC, IRF7, NFE2, COXFA4L3, HLA-DMA, IFI30, EBF1, AURKB, CCNG2, DAAM1, ACTB, IRF8, TMEM178B, ARHGEF40, RGS1, PLK1, NRP1, NACC2, TPM2, CENPW, AQP3, NPHS1, NLRP3, BCL2, TEX14, NCOA4, SAT1, UHRF1, NCOA3, SLC1A7, LILRA5, CYP27A1, CTSZ, SPOCK3, C5AR2, CARD11, KDM1B, FOXP1, MED12L, BLNK, CD7, CD27, CPED1, KLRC3, CACNB4, SNTG2, STARD13, SNX8, SAMD3, MSR1, LRRC25, MYL12A, NR4A1, LYL1, SEL1L3, SRGAP1, CSF3R, TPD52, SULF2, IL2RG, MT-ND4L, NEK2, CD14, NEGR1, SPINK2, LMO2, CAMK1, SNX10, GRIP1, ACOT6, CPA6, TLE1, NAIP, PTTG1, CDC42EP3, IER2, WNT3, BCL11B, C19orf38, NEXMIF, MYO1E, BEX3, TSHR, CD36, VCAN, PTPRR, PCSK5, CABP5, ARID3A, LAP3, S100A9, PDLIM1, PMAIP1, HMGB2, SORBS2, GSTO1, BTG2, RNF144B, ADM, SLC25A5, ITM2C, ZNF331, ACRBP, NKG7, CD247, HLA-DRA, SYTL5, HRK, MPEG1, CTSW, PTPN13, FAM111B, PHEX, RGS18, CXCR4, LGALSL, FGL2, RBFOX2, GASK1B, TUBB1, PCNA, S100A12, DENND5A, GTSE1, RAB3C, IL17C, EMILIN2, PYCARD, RAB31, LTA4H, GZMK, CAVIN2, STEAP4, SNX30, CDKN1A, ARHGAP15, ARHGEF28, HLA-DOB, OSBPL6, P2RY14, GLCCI1, EVI5, SEZ6L, IFITM3, ETV5, SHTN1, GLT1D1, CENPF, TCF7, TNFRSF13B, XCL2, ANTXR2, CCNE1, CSTB, AGFG1, NEIL1, MAP7D2, TRPA1, MCM2, XKR4, MAP3K8, SVIL, GSTP1, ITGA9, KLHL14, ZNF80, PRDM16, PCDH9, AGAP1, CDKN1C, COBLL1, ANXA3, CA8, PCBP3, DOCK5, NR4A2, KLK2, RNASET2, RASD1, SPRY1, WDR93, ZFP36L1, ENKUR, TXK, GPAT3, PRF1, TMEM17, HIF1A, TNFRSF13C, SIGLEC7, NUSAP1, SLC43A2, ICOS, CYFIP1, TTLL10, SLCO4C1, AKAP19, CYBB, SYT1, TAFA1, EGR2, CDK14, PTGDS, MAD2L1, B3GNT7, MEF2C, HMOX1, ZNF704, IGFBP7, SPARC, LAMP5, CEBPB, CDCA7, HS3ST3A1, SMOC2, EMID1, ATG7, UBE2S, CHAD, GZMB, BACH1, NOSIP, TMTC2, TKT, AQP9, MCM4, DTHD1, ACER3, SOX4, NRCAM, MS4A7, SLC7A7, GNG4, DHFR, DAB1, MCC, GNG11, E2F2, HBA2, COTL1, HERC5, ABLIM1, L1TD1, PLXDC2, MBOAT2, MYADM, DLG2, PGM5, CYP46A1, FHIT, DAB2IP, ISG15, JAZF1, JDP2, PLEKHG1, PRKD1, TLR2, APOBEC3A, ACP5, RAC2, DUSP6, CCL4, RGS10, SESN3
Column: mmc3.xlsx-25-MemoryBcells_vsNot_SCs-Unnamed_1

Genes (1267): UGCG, GRIP1, CD96, CRTAM, KLRD1, KNL1, WDFY3, MAGI3, CD69, UBE2C, SBF2, ANXA2, RP1L1, GADD45G, CXCR4, CTSG, RGS2, PTMS, ZFP36L1, GSTO1, CABP5, RPS26, BID, SELENOP, SLC14A1, SIRPB1, SPINK2, ZNF683, CTSS, ATF5, FGD2, ALOX5AP, CCL3, FAAH2, DENND1A, PPM1L, SH3PXD2B, RASGRP3, CD40, UBE2J1, JARID2, SYN3, MT-ND5, ISG20, VPREB3, TRPA1, TGFBR3, FCHSD2, SLC11A1, PPBP, C1orf162, RORA, ANTXR2, RGL1, LRRC73, PCBP3, MCTP2, KLHL4, KIF4A, RCOR1, ERICH3, ADIRF, TRPS1, GNG4, POLQ, RUNX2, FANK1, TMEM163, CD86, GCA, LILRA6, PACRG, IL2RB, KIF21A, DSC2, PZP, MAD2L1, CDA, ZNF385A, STPG2, IFI44L, IDO1, CENPW, FNDC3B, PPP1R14A, COTL1, SKA1, CD79B, CDCA3, SORCS3, AGBL4, ANXA3, HSPD1, ARHGAP15, CREG1, IFNG, MOB3B, ARHGAP26, HLA-DPA1, DNM3, CDHR4, AQP10, ASAH1, LY86, FCAR, HAVCR2, E2F2, TTC38, ALOX5, PRKCA, CMSS1, CRISPLD2, SLC43A2, LHB, HIP1, CCDC50, SYT1, PTGDR, TUBB4B, SPRY1, FCGR2A, TLE1, NUF2, HBB, PF4, LRRD1, ADAM28, TCL1B, NELL2, RGS1, SERPINA1, TRAT1, DAB2, GPBAR1, CXXC5, FTH1, SH3RF1, ANXA1, PLEKHG1, TNIP3, YES1, ATP6V1G3, CAMK1, TNFRSF1B, ZBTB16, KCNH8, KANK1, FFAR1, CHN1, ARPC3, MX1, DENND5B, BCL2, STK3, PLBD1, PCDH9, DAB2IP, KIF15, ANPEP, NYAP2, MYO1F, DLG2, SYTL2, EHD2, JAM3, SAMD4A, SNX8, PABPC1, ITGAX, ARHGAP6, KLRC2, SH3BGRL3, PMAIP1, HACD1, ANKS1B, ARRB1, LGALS3, CD300LF, SLC1A7, PKM, SPOCK3, RASGRF2, CD14, RAB27B, GABARAP, NUSAP1, FCN1, SH2D1B, CD19, HLA-DQA1, BACE2, CERS6, ACER3, GZMH, SNX10, RNLS, NCAM2, RAMP1, EPHB6, ARHGAP24, CFP, SCLT1, C1orf21, CYFIP1, ADAM23, RASSF4, TMEM170B, SPI1, C8G, RNASET2, MCC, SAMD3, ID3, DUSP4, TTYH3, PLXNA4, XCL2, CA2, CST7, FCER1G, MCM7, SGK1, EPHB1, MT1E, PTPN13, CSTB, WIPF3, TGFBI, CD74, CLU, ACP5, PRICKLE1, KCNMA1, QPCT, IL2RA, L1TD1, CMTM8, DYSF, MYO3B, MYL6, ADGRE2, IGF2BP2, GRK3, CARD11, SPARC, PAK1, IFNGR2, EGR1, HMGN2, SLC4A4, RAC2, NEDD4L, CTSL, POU2F2, HPGDS, MT-ND6, GPR155, MATK, CAVIN2, PCSK1N, CATSPERQ, ATP8B4, MS4A4A, ITM2C, SIRPA, NT5C3A, PLA2G4A, FRY, TYROBP, KIF13A, DRD3, MSR1, SMC2, AP1S2, BTG1, MS4A1, AKAP19, E2F1, CMIP, SESN3, CEBPD, OXCT2, NFIA, SLC6A13, KIFC1, FCRL6, SMOC2, POU2AF1, AFF3, RNASE6, SLC38A11, IL18RAP, RIN2, SLC31A2, PAX5, LILRB1, COCH, RSPO2, CCNE1, IER3, E2F7, MAF, GADD45A, SUGCT, MAFB, IFI6, THBS1, GALNT14, NCR3, SAMD12, LAMP5, PLCB1, DUSP2, RASAL2, BMP6, RUBCNL, PROC, S100A4, HSPA5, HERPUD1, CORO1C, BATF3, SWAP70, NEK2, IGFBP7, IFIT1B, CDKN1A, CACNA2D3, CDKN1C, PRAG1, GZMK, LILRA1, EVI2A, SMC6, NUP214, RUFY1, HLA-DRA, PHACTR2, CCDC88A, CSF1R, CENPP, SLCO4A1, LRRIQ1, IFI27, AXL, TUBB, ADGRE1, LRRC4C, S100P, CYP1B1, PPM1F, TPD52, EGR2, CFAP73, VSIR, CDCA8, MT-ND1, COL6A2, TCF7L2, GAPT, STAT1, MEF2C, MKI67, LGALS9, IRF8, LYST, C19orf84, ITGB2, PPP1R15A, QKI, PRSS57, CREB5, BOK, SDC2, KLF6, ADM, SMIM5, SNED1, UTS2, ME1, KDM1B, HSP90B1, PRR16, LCP1, MAP2, SECTM1, TYMS, PACSIN1, PASK, HCST, PEG10, ARHGEF28, GZMA, SMIM24, KHDRBS2, STXBP2, IRF4, ITGA2B, MT2A, CACNB4, ESR1, NPC2, CR1, CHST2, CLEC4A, RXRA, ALCAM, LYAR, NPW, LDLRAD4, CLDN11, PLXNB2, TYMP, NAP1L1, CDCA7, BLVRB, S100A9, EEF1B2, RBBP8, CLIC1, GADD45B, ISG15, GNAQ, C1orf54, CUX2, SNTG2, RASD1, CD247, CENPF, WDR93, ABTB2, MAP1A, HBA2, NIBAN1, CDC42EP3, RETN, DMD, PRSS23, PRKCE, LAIR2, ST8SIA6, C11orf96, RNF24, PLD4, SMCO4, KLRC4, HLA-DRB1, IL3RA, PLEKHO1, TLR4, ZSWIM6, CXCR6, IFIT1, TPM2, FCRL5, NPIPB6, PSAP, CNRIP1, AGFG1, PAPSS2, RNASE1, DISC1, KLRF1, SAMHD1, CYP46A1, ACOT6, F5, NCOA3, GALNTL6, CD83, ADGRG1, BACH1, DIAPH2, NRCAM, KLRK1, PHEX, SUB1, LGALSL, C19orf33, SGO1, INSL6, ZC3H12B, SEMA5A, MED13L, SHTN1, SYK, SEC11C, KIR2DL1, IL17RA, MYO1D, HMGB3, CA8, MS4A6A, BLK, LRRFIP1, AGAP1, HS3ST3A1, SERINC5, IKZF2, CXCR3, RASGEF1B, RGS13, AIM2, APOD, CPA6, CCL4L2, CES1, TKT, LIMK2, PIP5K1B, RAC1, CTSZ, GLCCI1, CHL1, PDE4B, CKB, FKBP5, TOX, PRKD1, CA1, PKIB, KLHL14, RASSF6, CCR1, CD1C, SLC6A3, ANKRD7, RAD51, SIGLEC7, MN1, DOCK3, HMOX1, GNS, CSTA, YBX3, LILRA4, GNG7, KCTD12, UBE2T, SHROOM3, TEX14, TCL1A, ABCB1, GNB4, TSHR, DSCAML1, SLC25A37, LMNA, RHOBTB3, KIR3DL1, KLRB1, AIRE, ST18, CEP78, CFD, HES7, HELLS, PTAFR, GASK1B, NACC2, KIF26B, SPTSSB, BCL6, CADM1, ID1, GPR183, INSR, CSGALNACT1, FAM111B, EMP3, ARL4C, CEP112, XKR4, PATJ, SERPINB2, KLRG1, AURKA, MERTK, FCRL2, BTNL9, TBC1D8, TKTL1, GRIK4, S100A10, TP63, FUT7, DAB1, CALHM1, RNF130, COL24A1, SPRED1, RGS10, DPYD, TLR2, PIF1, SIPA1L1, GGA2, MCM2, GLI3, TRIM58, TAFA1, ILDR2, RHOB, MCL1, BIK, CD44, GNG11, HLA-DMA, HMGA1, CTBP2, GAPDH, CD68, SNX9, TLL2, PTTG1, ZNF704, MPEG1, ID2, IL12RB2, PRKN, CPED1, ST3GAL6, LARGE1, SHCBP1, JDP2, FHIT, ARHGAP42, NFE2, IRF1, HEY2, HPGD, CYSLTR1, CHODL, FLT3, SPECC1, IL1B, IRAK3, FOLR3, GZMM, TIGIT, SYT16, ACTB, CTSD, MYC, CHSY3, OSBPL10, MME, NCOA4, ZNF804A, MAP3K7CL, PILRA, TMTC2, SH2B3, CLIP2, MBOAT7, CCL5, GSTP1, AOAH, SLC9C1, KLRC3, CD8B, ZNF331, RPL22L1, ASGR2, SLC12A3, CMC1, SDK2, RPL23, MGST1, CTLA4, CD302, ITGAM, PLAC8, OAZ1, JAK2, PLXNC1, IFI30, CLIC2, LRP1, CD7, ITGB1, C12orf75, PNOC, FCER1A, IL26, NCR1, DNMBP, MS4A4E, HERC5, UBE2S, PTPRS, KYNU, PTPRG, LYN, LSP1, CLVS1, APP, SULT1A1, B3GNT7, PGD, KIF11, UHRF1, VCAN, MYBL1, NID1, LILRB4, TTN, IFITM2, TREM1, CARD16, CENPM, CLSPN, S100A12, HLA-DPB1, PTPRR, FILIP1L, AKAP6, GTSE1, DPH6, PAWR, MND1, JADE3, APOC1, HBA1, IL7R, FNIP2, VSTM2B, SLC22A15, DUOXA1, ZNF703, EOMES, SOCS3, MED12L, NAPSA, C5AR1, RNASEK, PYCARD, ZNRF3, PTPRC, DOCK4, HMGB2, ACTN1, CD3D, BCL2A1, WWC2, CISH, S100Z, NCOR2, SCN3A, ABCA1, TEX9, RBMS3, RGCC, SSR4, GNLY, MYO1B, STEAP4, EXT1, BIRC5, IRS2, EEF2, NEGR1, PDE7B, RPLP0, RORB, PLAGL1, IFIT2, KIF23, TBXAS1, CX3CR1, KLK1, RALGPS2, SGMS2, LGALS2, DDIT4, OSBPL11, ENTPD1, ANK2, TIMP1, CLC, SCD5, ABCC3, TNFRSF4, DENND5A, KAZN, MARCO, FPR1, FLVCR2, CAV1, GLT1D1, DOCK5, JCHAIN, RGS18, PLSCR1, PTGIR, IL7, ZNF80, TMEM17, CD163, FNDC5, FRMD3, VMP1, PKIG, CD72, TXNIP, ATP11A, CENPE, PGM5, MXD1, TET2, NRP1, HLA-DQA2, PPM1E, MSANTD1, CTTN, SLC2A3, TNFRSF13B, KIR2DL3, YWHAH, MGLL, CD36, HDC, PPP1R17, SPX, MCTP1, E2F5, PLXDC2, ATG7, BICC1, FKBP1A, CD9, MARCKS, MAML2, TIAM1, LY96, DAPP1, HLA-DRB5, APOO, NAALADL2, OLR1, TIMD4, ATP6V1A, SLC4A10, TIMP2, NIBAN3, EBF1, DAPK1, SYTL3, CD300E, CD24, MYO1E, SGCD, CD93, OSBP2, KLRC1, THEMIS, CKS2, C1QA, TTLL10, FOXP3, EREG, RPS4Y1, LRP1B, RBFOX2, DNAH8, SCN9A, MAP3K20, CYP27A1, STARD13, PTPRM, NFKBIA, DACH1, AQP3, TAFA2, IL6R, PDE3B, MS4A7, KIRREL3, TPRG1, ASCL2, AP1S3, SMPD3, PELI1, PLEK, AURKB, LRMDA, RTN3, APBA2, LDHB, MAML3, HBD, KLK2, MYOF, CST3, NKG7, SLC7A7, NAAA, MBOAT2, IL17C, THRB, S1PR5, P2RX1, CLEC12A, PAG1, GZMB, PKHD1L1, AUTS2, SLC2A9, PLPP5, LST1, GLDC, MAGI2, SULF2, FYB1, PDLIM1, TK1, GNGT1, CLNK, TSC22D1, SRGN, MEGF9, LYL1, LRRK2, CPVL, SOX4, PARD3B, CENPU, BIRC3, BCL11B, GMPR, CD27, SPON2, DUT, HLA-DOB, GINS2, KIR3DL2, MEF2A, HLA-DQB1, P2RY14, ADK, ETV5, EVL, BRI3, F2R, PPP2R2B, PADI4, TXN, SEZ6L, PDE3A, MBNL1, TENT5A, SH2D2A, ARID3A, SH3BP2, JSRP1, NTNG1, CCNB1, TSHZ2, ASAP1, GPAT3, ENKUR, ABCA6, COLQ, FGL2, HES4, CDC42BPA, RAB13, BLNK, DUSP6, KLF4, AHR, PBK, EPB41L4A, AIF1, TSPO, CUX1, CATSPER1, CPPED1, CD55, CDCA2, STIL, GIMAP7, CTSH, PDGFA, NEXMIF, CPNE5, CSNK2A3, ADAMTS17, TLE5, MEIS2, RBFOX3, WNT3, CPNE8, CALHM6, CXCL13, MAPKAPK3, RFX2, CCR6, TCF7, MAP3K1, NOVA1, RASSF2, CNFN, PTPRE, ZNF106, TNFRSF13C, TSPAN13, RBP7, NME1, ATF3, CHAD, TNFAIP3, SCIMP, EMILIN2, SDK1, IGSF6, EMID1, ACSM3, SORBS2, TUBA1B, BFSP2, FMN1, CCL4, ANKRD9, KIF2C, ZMIZ1, ST8SIA1, PRDM16, IFITM1, PTK2, SAA1, AK5, TFPI2, JUN, CCR9, RETREG1, TMEM178B, SNCA, FBP1, VEPH1, AHNAK, CA3, SLC2A5, CD22, FCRL3, TAGLN2, CD4, IL13RA1, FOXO3, DEPDC1B, CNTNAP2, TXK, ZDHHC19, CTSW, SLC8A1, CEP55, CCNG2, ZFAND5, NUMB, SVIL, DPYSL2, NPM1, RAB11FIP1, CLEC4E, CD160, UST, CLDN4, FGF18, CDC6, MRLN, DIAPH3, RFX4, GRN, FGR, PLK1, DHFR, SYTL5, PPARG, SAT1, BASP1, DMXL2, NCF2, TBX21, MAP3K8, PAX2, MAP7D2, FANCC, LYPD6B, ABCA9, DLGAP1, OGFRL1, MICAL2, HSPA8, SCN1B, FCGR3A, EDA, TNFRSF17, CAMK4, JUNB, NPR3, HRH2, ZC4H2, ETS1, CDCA5, IL2RG, DNASE1L3, SPTLC2, ORC6, FGFBP2, SPIB, JUND, GAB2, NLRP3, HMMR, FOXP1, RGS7, ETS2, PRDX1, GABRB2, HIF1A, CLMN, FAM20A, SETBP1, YBX1, ARPC2, ABLIM1, CALM1, GBP1, TRPM1, CAMK2D, C5AR2, CD79A, RANBP17, IL32, CLEC7A, SERPINF1, COL19A1, LRRC25, TM4SF19, CSF3R, BCAS1, WDFY2, RAD51AP1, LCN8, AKR1C3, SYNGR1, DST, ALDH2, MELK, ACRBP, ANO6, ZFP36, ARPC1B, S100A11, FBXO43, PRAM1, CDK14, NCAPG2, TOP2A, ADTRP, ITSN1, FRMD4B, SEL1L3, LGALS1, HOXA7, LGR4, CARMIL1, ARMH1, DTHD1, AQP9, ZEB2, S100B, TUBA1A, SNX30, CENPA, OSCAR, XCL1, STX11, FCRLA, PLAUR, COBLL1, LIMCH1, KLF2, CD28, SLCO4C1, CDO1, ARMC7, DLEU7, ERICH5, CD38, DGKG, LEF1, ZNF438, KCNK7, TBL1X, SEMA3A, PAM, MYADM, GEN1, ZFAT, BAZ2B, AREG, CCR7, KCNQ5, RNF157, CD70, PDE4D, PRF1, PECAM1, NCALD, BTG2, DTL, PCSK5, GPC4, EPS8, ACVR2A, IFIT3, BANK1, CACNA1B, LINGO2, TNFAIP2, SLC25A5, LILRB3, CAPG, PGRMC1, MTSS1, STX7, STAT4, NEXN, PRELID1, OSBPL6, CD3E, CTNND1, LILRA5, SIGLEC10, ITGA9, CD8A, CORO2B, HSP90AB1, SSPN, MB21D2, CLCN4, A2M, FOSB, WDFY4, TMEM176B, CLIC3, ZFHX3, DRD4, SLC13A4, JAML, COXFA4L3, GMNN, TPX2, COL4A3, UBASH3B, LIMS1, ADA2, ACTG1, CDKN3, APOBEC3A, FCGRT, FXYD2, NOSIP, ANK3, BACH2, FCER2
Column: mmc3.xlsx-26-MemoryBcells_vsSCs-Unnamed_1

Genes (1266): ANKRD7, ALDH2, RASGRF2, ASGR1, BRIP1, MERTK, CMTM8, MYO1E, IRF8, FNIP2, RNF212B, RNF144B, E2F2, MN1, BAZ2B, FOXP1, CDKN1A, CD300LF, TEX9, EPB41L3, GADD45A, XKR4, SPOCK3, EFHD2, TMEM176A, NRXN1, PRDM16, HSPA5, CHST15, CLIC1, ARPC2, AK5, CYSLTR1, RBPJ, CD163, RAC1, ARID3A, BID, FYB1, SIPA1L1, TET2, SGCD, AREG, NIBAN3, TBXAS1, CST7, JCHAIN, CORO1C, ANXA1, C9orf72, AQP3, ANK3, E2F1, TOX, CYFIP1, RASGRP3, XCL2, IL18RAP, FHIT, DPYSL2, TMEM74B, MNDA, PLXDC2, HSP90B1, ID1, KIF4A, SECTM1, CCR10, ST8SIA1, IDO1, COCH, KYNU, LYST, CENPW, CCNB1, KLF4, PPP4R4, PTPRG, CCSER1, RANBP1, SIGLEC7, RGCC, EPB41L2, RAD51AP1, SLC24A3, FCRL5, IFITM2, CDC6, GADD45B, ASAP1, KLRC4, IL1B, CDK1, DERL3, DENND5B, UTS2, SAXO2, SPINK2, KLF6, CARD11, SPARC, CLEC1B, CXCL8, SLC25A37, TYMP, CMIP, CDCA7, MCL1, SNCA, CYP46A1, NUMB, DTL, DNAH8, OSBP2, RGS10, UBE2E2, TCERG1L, CKB, DMD, KLRK1, ST3GAL6, SYTL5, TLL2, RAB27B, F5, CEP112, KIF26A, RFX2, PTPRR, PAX5, TBC1D8, OGFRL1, CTSZ, ME1, CCDC88A, GRIP1, DLEU7, MCM4, MAFB, CD36, CD3D, ALOX5AP, NME1, PBK, AURKA, AIM2, DKK2, PCSK1N, EOMES, CD34, EFNA5, RETN, PF4, SLC24A4, CCNB2, CD83, WDFY3, NEK2, ASCL2, CD7, SLC2A3, NCOA4, SYNGR1, CDC45, BLVRB, MACC1, NKG7, CHST2, MCM2, A2M, GBP1, SSR4, PAWR, PYGL, IL2RA, DHFR, CTSW, NRGN, PPP1R14A, S100P, ACTG1, IL2RB, NR4A1, CEBPD, SLC25A5, KIF2C, MEF2A, TRIB1, AP1S3, IRS2, DISC1, CA3, RHOXF1, IL2RG, EXT1, NMUR1, MBOAT2, KIF13A, RCAN3, BIK, LRRN2, SWAP70, KLF10, TRPA1, ZNF683, GPBAR1, KANK1, ANKRD9, CPVL, DSE, CENPF, RNASEK, HEY2, JDP2, DLGAP1, CACNA1B, CDCA3, C8G, ZNF385A, CHAD, ZP3, DMXL2, PRICKLE1, BEX3, AKR1C3, SULT1A1, THBS1, CAMK1, EMP3, TENT5A, SPON2, SHROOM3, MGLL, ANKRD30B, TAFA1, CAV1, SLCO4A1, CPNE5, PLPP5, MCC, CLIC3, S100A9, CD93, NCS1, PDLIM1, PRKCA, CCR7, HAVCR2, ADTRP, SERPINA1, AURKB, SMPD3, PPP1R14B, MAP7D2, SERPINF1, ETV6, SLC1A7, HLA-DQB1, NEXN, CEBPB, NCF2, UBE2J1, CXCR6, SLC13A4, CES1, MGAM, C12orf75, DIAPH3, KIR2DL1, MS4A6A, TKTL1, PZP, PTPRM, FLT3, GMNN, CATSPERQ, EPHX4, MYO1B, PHEX, NCAPG, LRP1, TNIP3, CTTN, IFNGR2, IGFBP7, FRY, JADE3, ASPM, SOX5, PRKCE, ATP2B1, LMNA, PLAUR, PCDHB9, RASGEF1B, PRDM5, HMGB1, EPHB1, ADGRE2, HERC5, APBA1, ARPC3, ACTN1, CSGALNACT1, TFEC, CD3G, LRRC4C, RTKN2, CD300E, NCOR2, C1orf162, TYMS, SNED1, RNF24, DST, FCRL1, FOLR3, STX7, CARMIL1, SEZ6L, TBX21, ILDR2, HEMGN, BTG2, ADGRG1, ALOX5, PTPRS, KHDRBS2, ITSN1, RCOR1, SLC2A9, MCTP1, CDS1, ZC3H12B, FOXO3, CXCR3, KDM1B, KLRB1, LAG3, COL19A1, STRBP, TNFRSF4, KCNE4, CCR1, TXN, HOPX, IFI6, SCGB3A1, IL12RB2, SEMA5A, TIMP2, LDB2, IL17RA, RASD1, PYCARD, ERVMER34-1, GZMK, ST8SIA6, ZYX, KLRC1, MYOF, IGSF6, CDKN3, LRRD1, AP1S2, SLC31A2, GAS7, ARID5B, HLA-DPB1, CREG1, TCF4, SOCS3, PTAFR, PCDH9, BACH2, ITM2A, PLEK, SH2B3, CD4, MYOM2, PCBP3, GZMA, UBE2R2, RAB31, BOK, BLK, LGALS2, HIP1, INPP5A, ACER3, TPPP3, ABCA6, QKI, SLC25A39, FGD2, IL17C, CLDN4, TK1, KCNQ5, HBZ, LRRC25, TNFSF10, MARCO, SPRY1, GPAT3, RASAL2, BRI3, CPM, HBA1, RAMP1, MSANTD1, ARPC1B, WWC2, RBFOX2, ITGAM, SNX30, PDE3B, FAM111B, TIMP1, CD14, CLSPN, KIRREL3, CPA6, LILRB2, AIF1, ANXA2, NRP1, AIRE, RBM47, DOK3, ANKS1B, MB21D2, GEN1, STPG2, VAMP5, GPM6A, GP9, DTHD1, AKAP6, TXK, SCLT1, KIF21A, ATP8B4, NFE2, KLRC3, NRG1, KLRF1, BCL2A1, CHN1, CMTM5, BUB1B, ROR1, HLA-C, CX3CR1, PRAM1, NPW, SYCP2L, ATP11A, LRRIQ1, GLI3, SLCO4C1, ETS1, TOX2, NELL2, TSC22D1, CFAP73, STARD13, CLEC7A, IRF4, NEFM, MTSS1, SPI1, TLR2, TMEM170B, PPARG, NPC2, MME, TBX1, ZBTB16, TM4SF19, HDC, HMOX1, ACOT6, PHACTR2, CYBB, FOXD1, GPR183, PPM1L, RALGPS2, GLT1D1, FGFBP2, GADD45G, FN1, KIFC3, SPRED1, RHOBTB3, JSRP1, FXYD2, CFD, IRAK3, ITGAX, HLA-DRB5, PIF1, PAPSS2, TREML1, PTMS, MAL, ZSWIM6, RTN3, RHOC, RASSF2, CST3, LRP12, EMP1, CSTB, RGS2, CKAP2L, LILRA6, SBF2, HMMR, S100B, TGFBR3, HLA-DPA1, IER2, SESN3, IL6R, C1orf21, DAPK1, C5AR2, RETREG1, TREM1, SIGLEC10, ORC6, PRG2, PID1, PCSK5, SEL1L3, GSTP1, NYAP2, SH3RF2, NETO1, PLXNB2, APOBEC3A, CAVIN2, MCEMP1, DDIT4L, PLAAT2, SEC14L3, MAML2, CD79B, KIR2DL4, ESCO2, INSR, FCGR1A, GIMAP7, MYL9, FAAH2, CD99, CPED1, IFIT1, LILRB1, MPEG1, MELK, PSAP, CENPM, ADK, GALNTL6, FCER1G, VMP1, STIL, OSBPL11, PECAM1, CCDC50, FTH1, MCTP2, ADGRE1, LAIR2, CCBE1, BACH1, ANO6, KLRD1, CD28, PCDHGA7, MYL12A, SPOCK1, TXNIP, SNX8, PGD, CKAP4, DAB1, FOXP3, CLEC4E, SYNM, DAAM1, TCL1A, TLE5, NAIP, CSTA, ARHGEF28, VIM, SYT1, FLVCR2, DAPP1, TPRG1, PDE4B, TPM2, MBOAT7, ZWINT, PKM, PASK, C19orf33, WWOX, HVCN1, TRPS1, RNF157, EVI5, CD44, NIBAN1, IL10, PLBD1, JUND, DSCAML1, RXRA, PALD1, NRCAM, MAD2L1, MAP3K20, RAB3C, FOSB, PLXNA4, SGMS2, POU2F2, E2F5, CCNA2, DAB2IP, IL3RA, GPC6, HLA-DOB, RAB11FIP1, TMTC1, TLR4, CENPE, SUGCT, P2RX5, KCNJ10, TUBB1, CNTNAP2, PDGFA, RNASE6, KIF11, BASP1, IFI30, SEC11C, ADAM28, SPEF1, SNTG2, FKBP5, RNASET2, TRAT1, KIR3DL2, JAZF1, PDE7B, PKIB, PYHIN1, F2R, CD74, HRH2, P2RX1, CXCR4, C9orf57, KRT1, SYK, TIAM1, CCL4, CLEC4A, DOCK3, PACRG, PEG10, ADGRG3, LILRA5, MS4A1, PRKAR2B, NFATC1, RBBP8, NCALD, INPP4B, MEIKIN, C19orf38, RUSC2, P2RY14, LEF1, PAM, CEP78, BANK1, SGK1, HNMT, ST6GALNAC3, GCM1, TKT, DACH1, HBA2, PTPN3, PRAG1, ADGRB3, GNLY, HBQ1, ADM, DYSF, CCR2, PPP2R2B, PLXNC1, CSF2RA, NOTCH2, TOP2A, BCL11A, BMP6, NCR3, GABARAP, TRIM58, ARHGEF40, NT5C3A, TROAP, SELL, TYROBP, ESR1, DUSP4, PLSCR1, LGALS3, SOX4, CD8B, CD27, SYN3, LDLRAD4, IFI44L, KIR3DL1, EPS8, EMILIN2, LYL1, GASK1B, ARHGAP42, NCOA3, CFP, KAZN, EBF1, GNAQ, NAAA, CTSD, SLC40A1, FRMPD3, DENND1A, TMEM163, TTYH3, DUSP2, NLRP3, TSHZ2, SELP, KIF15, AOAH, NEIL1, CLIC2, RGS1, RIN2, OSCAR, HIF1A, GCA, IFI27, ARHGAP26, CD200, YBX3, HACD1, PRKN, LYPD6B, SMOC2, CA2, ABTB2, PRELID1, NCAM1, LY86, PKIG, RFX4, APMAP, IL7, BFSP2, CLMN, CTSL, CCR9, FMNL2, KCNH8, ABCA1, LYZ, MYO1D, ELAVL4, SIRPB1, RPS26, SAMD4A, ESAM, RGS7, GNG4, CCL4L2, MCM10, MAP3K7CL, HPGD, HLA-DQA1, GGA2, PABPC1, ACSL1, GNS, STX11, EREG, MT1E, FGD4, STMN1, CSNK2A3, CTNND1, GNGT1, GNB4, SRGAP1, HBB, VMO1, PLEKHO1, S100A11, TP63, DNM3, TTC28, DNMBP, C19orf84, STK3, PAG1, GAPT, MS4A4A, FRMD3, PVALB, NEFL, HMGB3, CHI3L2, ITGB2, SNX22, ZMYND10, MAPKAPK3, CENPA, PPP1R36, PRDX1, LRP1B, ADAM12, MS4A4E, AGBL4, ASGR2, GRIK4, C5AR1, LIMK2, ENKUR, DUOXA1, KLHL4, SASH1, MRLN, MPP1, SMCO4, BUB1, ABCC3, CAPG, COTL1, RASL11B, GAB1, GRN, CCL5, AKAP19, TGFBI, MEF2C, TNFAIP6, TCF7L2, TSPO, SDK1, NAMPT, CTBP2, CARD16, NCAM2, MEIS1, CCNG2, PPM1E, ADAMTS17, EVI2A, HLA-DMB, SLC7A7, SAT1, HLA-DRB1, SULF2, KCTD12, C11orf96, PCDHGB6, VSIR, CLIP2, L1TD1, TTLL10, DOCK5, CAMK2D, IL13RA1, MED13L, BCL7A, RAB13, BATF3, TPTE2, CAV2, CACNA2D3, ICAM1, S100Z, NUSAP1, ARHGAP24, SLC14A1, RBMS3, HJURP, TNFRSF13C, CALR, ANK2, MT-ND4L, CPNE8, TNFRSF1B, PLAGL1, SIRPA, LIMS1, MICAL2, PLEKHG1, TMEM156, CISH, CENPP, ABCB1, POLQ, PRKCH, SGO1, LSP1, PAK1, IFITM3, CRIP2, SHTN1, ITGB1, ABCB9, SELENOP, FCGR3A, NAALADL2, CDCA2, CD38, SERPINC1, RPS29, JUN, THEMIS, MYC, CD302, SPTSSB, PTK2, TMTC2, LTA4H, HLA-DQA2, SLC11A1, ICOS, ZEB2, IKZF2, NID1, CTSS, ARHGAP6, SCN9A, CTLA4, GREM2, RBP7, MZB1, DDIT4, ACSM3, NOSIP, NRIP1, MAGI3, GRK3, LILRB3, NUF2, SLC43A2, ATF5, MYL6, ARHGAP15, DOCK4, RIMKLA, MBNL1, ASAH1, MAP1A, KLHL14, CCR6, RNASE2, CD22, ARL4C, EGR1, CD70, MSR1, GRM4, FCRL2, LGALS1, DUT, CPA5, FMN1, TUBB4B, LCN8, RBFOX3, DGKG, PDE3A, CD79A, CTSB, SH3BP2, CXCL3, TUBA1B, LRTM3, SH3RF3, HERPUD1, DUSP6, PTPRCAP, KIFC1, UHRF1, STEAP4, KNL1, GZMH, NEGR1, MYO1F, KIF26B, SNX10, LGR4, GINS2, S1PR5, RASSF6, CD69, ZNRF3, SDK2, GLRA3, MGAT4C, CDCA8, PLA2G4A, COL24A1, QPCT, PPM1F, TPD52, EMID1, TMEM17, KLRG1, ANPEP, RPS4Y1, CMC1, FABP5, TTN, HSP90AB1, CYBA, ZNF438, ADAM23, PTPN13, TIGIT, CUX2, GALNT14, TBL1X, BCL11B, UBE2T, MYADM, DSCC1, CD68, SNX9, BICC1, HLA-DMA, FCGR2A, OSBPL6, NPIPA3, KCNK7, YWHAH, TSHR, APLP2, CCNE1, CDR2L, HCK, HELLS, TYRO3, PLCL1, FUT7, CREB5, CDO1, MATK, ISG15, CD40, KCNK6, NCF1, AGAP1, PIP5K1B, EHD2, SAMHD1, SMC2, EPHB6, SLC4A10, FKBP1A, MT2A, LPCAT2, PCNA, PPP1R15A, NEXMIF, INSL6, TBC1D9, RASSF4, SH2D1B, RORB, TLE1, NOVA1, GNG7, DEPDC1B, PNOC, ACVR2A, CNFN, TUBB, ETS2, MMD, UBASH3B, RHOB, RP1L1, GZMM, ZNF80, ITGA9, SLC4A4, SIPA1L3, CDK14, GSTO1, STXBP2, VCAN, PHACTR1, TNFSF13B, PARD3B, COLQ, HMGB2, PMAIP1, EPB41L4A, F13A1, ARMH1, IL26, FCGRT, RUBCNL, IRF7, CLEC12A, SESTD1, ESM1, RUNX2, CDC42BPA, LST1, ARMC7, SEMA3A, RNF130, LRRK2, FGD1, STAT1, SH3PXD2B, LDHB, CSF1R, B3GNT7, LMO2, JAML, ENTPD1, MAML3, BNC2, IFIT3, ALAS2, CLU, ID3, ZMIZ1, CERS6, CDC42EP3, ISG20, SARAF, NCR1, CD9, ZNF804A, LRMDA, KCNK13, LY96, CPPED1, FAM131C, GNG11, FPR1, SAMD3, CLVS1, SLC35F3, ZFHX3, TPX2, NPHS1, ADAM19, C1QA, YES1, ALCAM, CD72, EVL, SAMD12, HES4, LRRFIP1, GAB2, SLC8A1, DENND5A, CKS2, RAD51, FANCC, SMC4, CDKN1C, CMSS1, RGL1, LILRA1, SHCBP1, ADAP2, COXFA4L3, CD160, SKA1, CDT1, APOD, RAB32, CSF3R, L3MBTL4, VNN1, CD3E, ANXA5, JAK2, GTSE1, TUBA1A, BCL6, DNAJB1, TTC38, MAGI2, BACE2, FGR, GLUL, MEGF9, HDAC9, CDC25C, ZNF106, SLC7A11, S100A12, PLPP3, ERICH3, RORA, ZFAND5, DRD3, FILIP1L, SCIMP, SMIM5, IGF2BP2, IER3, PELI1, SERINC5, PARM1, CXXC5, NAPSA, SPECC1, IFITM1, TALDO1, TNFRSF18, CENPU, WDFY4, NHSL1, MCM7, DYTN, FAM110C, CLNK, RBM20, PTGER3, GMPR, JARID2, PPBP, ITM2C, UBE2S, PELI2, PLD4, MAP3K1, APP, SLC6A13, OXTR
Column: mmc3.xlsx-27-MAITcells_vsNot_SCs-Unnamed_1

Paper: PMC12629823 (part 9 of 10)
